Paper: PMC10585401
Source: Rummagene, which extracts columns of genes from supplementary tables. Genes are given as human symbols even where the study used another organism, and not in the table's order.

Column: mmc2.xlsx-Sheet1-Supplementary_Table_S1_mitochondrial-related_genes
Caption: Supplementary data 2mitochondrial-related genes
Genes (1134): SLC25A36, SERHL2, NTHL1, MCUR1, PHB2, SLC25A37, MAVS, HSD17B8, CYB5B, COX4I2, MTIF3, AFG1L, SLC25A46, IDI1, PRSS35, MIMS1, MRPL39, DCAKD, SLC25A53, MPC1L, NUDT6, ATAD3B, ANTKMT, CHCHD6, COQ9, TMEM11, ALDH7A1, ARMCX6, EXOG, AADAT, SLC25A21, LRPPRC, DMGDH, FASTKD3, UQCRQ, DAP3, PUS1, GSTK1, SLC25A26, MARCHF5, SIRT4, PRELID3B, GATC, ACLY, WARS2, SFXN3, MTERF4, GFM1, PDE2A, GLUD2, RMDN3, METTL4, LYPLAL1, MCU, DBT, PCCA, ABCD1, MFF, MRPS22, ECI1, LYRM7, AGMAT, NDUFA10, AFG3L2, PC, POLG, CS, COX6C, MRS2, TMEM65, FDX1, ECHS1, ABAT, PMPCA, NME6, SLC25A41, BDH1, TIMM29, TXNRD1, ATPAF2, NIT2, NDUFAF5, SLC25A39, SLC25A32, TWNK, SMDT1, CRAT, RDH13, FPGS, LETM1, SLC30A9, FDPS, FASTKD4, TMEM126A, COX10, TOP3A, DNLZ, MCCC2, RPUSD3, COA4, SLC25A19, TRMT10C, SLC25A33, ETFRF1, NOA1, MRPL58, TOMM40, MTERF1, TIMM10, SNAP29, MPV17L, IARS2, DLST, COQ4, MTX1, MRPL22, TIMM10B, MTRF1, CBR3, FASTKD5, NARS2, BCL2L1, MRPS16, MTFMT, SLC25A27, MAOB, NDUFB5, DLAT, HSDL1, STAR, SMIM8, NDUFB4, GPAM, HPDL, GRSF1, TOMM5, MUL1, MRPS18C, TIMM23, TMLHE, MRPL51, DLD, LETM2, MRPL19, PGS1, GCSH, PGAM5, NDUFAB1, COQ10B, SLC25A10, MTO1, SPHKAP, NIPSNAP3B, ACSM3, LETMD1, PTRH2, SERAC1, GTPBP3, DDX28, DHRS1, MRPL32, COX18, SLC25A22, PTGR3, PAM16, MRPS31, ACOT11, MPST, ISCU, CYP11A1, CASP9, SPR, ETFDH, APOOL, ABCD2, MIGA2, PDHB, NDUFA8, REXO2, MRPL45, METTL8, SLC25A28, MPC2, PDE12, YME1L1, MRPL12, AKR7A2, RAB5IF, ATP5MC2, HMGCS2, ATP5MC1, SLC25A20, BCL2L13, BLOC1S1, TSFM, TMEM205, SLC25A25, SDHAF2, THNSL1, PTCD3, UNG, EPHX2, TIMM9, MFN2, RMND1, GSTZ1, UQCC3, TAMM41, TRIT1, COA5, LIG3, ACSM2B, PITRM1, PRXL2A, HINT1, NFS1, TIMMDC1, PRDX4, AURKAIP1, DTYMK, SLC25A4, STYXL1, CASP8, PRODH2, BCO2, DHRS4, NDUFB2, EXD2, MTFR2, MTARC2, PEX11B, CLYBL, MRPL14, MT-CO2, LYRM1, SLC25A30, FAHD1, RTL10, SLC25A44, SDHA, TOP1MT, FASTKD1, MCCD1, MRPL33, MIX23, CHCHD4, COX17, YARS2, LIPT2, MSRB3, SLC25A34, NME4, SLC25A35, MDH2, NDUFAF6, ACACB, CCDC90B, FKBP8, VDAC2, ECHDC1, IBA57, ETHE1, PYURF, DNAJC19, MRPS33, PET100, MTHFD2, NME3, ACOD1, ACADSB, FASTK, NDUFA2, ALDH2, NT5DC3, CISD3, TXN2, DHRS2, PDHA1, CCDC127, FIS1, DHX30, HADH, DGLUCY, LYRM2, AGXT, CYP24A1, MICOS13, AUH, BAX, MTERF2, YRDC, MPC1, MSRB2, PHYH, ACAD10, SPATA19, MTX3, PUSL1, EARS2, ACOT9, ALDH6A1, UCP3, COX8A, PXMP2, ACOT7, IMMT, ALKBH1, SUOX, RHOT1, DARS2, FASTKD2, GATM, NDUFB8, SARS2, AIFM1, NDUFB11, NDUFA12, PNPLA8, LACTB, NDUFB3, PIF1, CLPX, COA6, HTD2, MT-ND6, BPHL, MRPL48, CKMT2, VPS13D, HARS2, PINK1, MLYCD, ALKBH7, MICU3, CAT, ECI2, IMMP2L, MRPL1, ACO2, AGK, HINT2, DNAJC15, HMGCL, MTHFD2L, HSPE1, TOMM20, BCS1L, BOLA3, HAGH, UQCRB, SSBP1, SOD1, CHCHD3, GTPBP6, MRPS9, TRAP1, COX16, OSGEPL1, BOLA1, SLIRP, TXNRD2, OSBPL1A, IDH3A, MRPL30, VDAC3, MTCH2, AKAP1, FHIT, BCL2L11, CDK5RAP1, MRPL57, SCO2, PPM1K, TOMM6, MGST3, TRMT2B, BCL2L10, OPA3, ACSM4, SCO1, ECHDC3, MRPL10, MRPS23, TRMT1, MRM3, PRODH, STOM, AGPAT4, MTHFS, CLPP, HEMK1, MT-CO1, ATAD1, APEX1, ACP6, GHITM, NGRN, RNASEH1, TUFM, CROT, OCIAD1, ACACA, NIT1, MRPL24, MT-ATP8, MRPL4, PPTC7, MRPL37, SPTLC2, ACSM5, SLC25A6, CA5B, USP30, PRELID2, PREPL, SUPV3L1, PTRH1, UQCC2, ATP5F1E, NUDT5, MRPS17, BCKDHB, TRIAP1, IDH2, RMDN1, PDP1, MRPS18B, PICK1, COMT, MTG1, SFXN1, SYNJ2BP, TIMM8B, MRPS14, SLC25A43, DECR1, COQ5, PNKD, GFM2, CMC2, CSKMT, PDK2, CPT1A, MRRF, TACO1, MICOS10, ACSF2, MRPS15, SLC25A42, NDUFA7, FH, MRPL54, MRPL21, MIEF1, TST, TMEM70, SDHAF3, RFK, SPG7, MMAA, MARS2, TIMM50, NFU1, SLC25A29, TMEM143, ABHD10, COX11, ACSL6, C1QBP, PPIF, ME2, NDUFS5, NSUN3, MT-ND5, ETFBKMT, NDUFA6, MTFR1L, CPT2, MPV17L2, ABCB8, NSUN4, NDUFAF7, OGDH, LONP1, PDSS1, ACSL1, MTPAP, MRPS6, GPAT2, MRPL42, YBEY, NLN, HSCB, FMC1, SIRT5, MRPL34, MRPL47, MRPS24, CMPK2, MGST1, C2orf69, BCKDK, COX5B, CHCHD1, NAXD, NDUFV2, NDUFV1, CYP27B1, COX7A2L, XPNPEP3, MT-ND4, PDPR, ECHDC2, CYP11B1, CMC4, GLS, NOCT, ARG2, CHPT1, TOMM34, DMAC1, SETD9, ETFA, MRPL3, CRLS1, GADD45GIP1, LAP3, TIMM44, COX6A1, MIPEP, PHB1, GLYAT, COASY, NDUFV3, THEM5, ACADS, GLRX5, C8orf82, TIMM13, NDUFS2, ADCK1, FUNDC1, COX4I1, TIMM17B, LYRM9, GARS1, ISOC2, TRMU, TRUB2, COQ6, PRELID1, CPS1, TMEM186, NDUFC2, CPT1B, SUCLA2, CRYZ, TSTD1, OCIAD2, SUGCT, COXFA4L3, POLB, SQOR, MRPS5, PRKN, MUTYH, TMEM177, MRPL11, SHMT2, MRM1, NDUFA13, SLC8B1, DHODH, MRPS7, COX8C, GLOD4, IDH3B, HIGD2A, MRPL44, DNAJC28, MRPL16, CARS2, COX14, SLC25A24, MT-ND3, PRKACA, COX20, ARL2, HSD17B10, LDHAL6B, BCL2L2, PMPCB, MRPS34, NIF3L1, FAHD2A, ACSS1, ECH1, COX19, SELENOO, NDUFAF3, COX5A, POLRMT, GRPEL2, COQ2, SLC25A45, L2HGDH, D2HGDH, RAB24, PLD6, AK3, UQCRC1, HTRA2, HCCS, PPOX, ME3, VWA8, COQ8A, NDUFA9, DBI, KARS1, SFXN2, DHRS7B, FARS2, MCRIP2, SLC25A31, SDR39U1, CBR4, SLC25A5, MRPL40, RPUSD4, CYCS, NDUFS6, NUDT9, TOMM20L, APOO, LARS2, ATPAF1, NLRX1, ISCA2, DNM1L, UQCR10, COA7, PRDX2, AKR1B10, PCBD2, METTL5, FAM162A, MYO19, NDUFS3, MTARC1, GCAT, PLPBP, ACAD9, ACAA1, SDHAF4, SLC25A1, ATP5F1A, UQCRFS1, PRDX3, GLYCTK, ALDH1L2, PTCD1, NDUFB9, MRPL50, STARD7, ALDH5A1, NDUFAF1, AARS2, DUS2, HTATIP2, OXNAD1, MGARP, NDUFS1, MRPL28, THG1L, MRPL38, CPOX, MRPL23, AGXT2, COX7B, METAP1D, UCP2, ACSS3, GATD3, KGD4, MRPL9, MRPS27, COX7A1, ETFB, MISO1, NADK2, MRPL20, QRSL1, OXR1, HADHB, ADCK2, DNAJA3, OPA1, UQCC1, THEM4, CHCHD5, ATP5F1D, NDUFA1, SDHAF1, MAOA, ABCB10, LYRM4, HADHA, NMNAT3, PIGBOS1, CYC1, ABCA9, GSR, ERAL1, NDUFS4, IFI27, NIPSNAP1, VARS2, TFAM, CMC1, HDHD5, FBXL4, MFN1, PANK2, GOT2, UQCRC2, IVD, BBC3, MT-ATP6, NEU4, LDHD, ATAD3A, DIABLO, RECQL4, FDX2, NDUFAF8, CKMT1B, ACSM1, METTL15, NSUN2, GATB, GDAP1, COQ3, MAIP1, AGPAT5, NIPSNAP3A, ATP5IF1, IDE, CYB5R3, GUF1, FABP1, ATP5F1B, MMAB, HOGA1, SLC25A18, BCL2, FLAD1, SLC25A12, AMACR, COX6B2, MT-ND1, DGUOK, GCDH, CEP89, TIMM21, FUNDC2, ARMC10, COX6B1, NDUFC1, COA3, SDHC, PLGRKT, ALAS1, FAM185A, DMAC2, TIMM8A, ACADM, MRPL52, FKBP10, HEBP1, PXMP4, BCAT2, ATPSCKMT, ATP5ME, SPATA20, HAO2, AIFM3, ACAD11, MRPL43, SURF1, CYP27A1, DNAJC4, ELAC2, MRPL41, MRPL27, MTERF3, TK2, TEFM, NRDC, PRELID3A, GPX4, CCDC51, SLC25A14, CHDH, MECR, GRPEL1, RSAD1, PDP2, OMA1, SLC25A23, NAGS, MRPS26, PYCR2, CHCHD10, SIRT3, MGME1, SPHK2, VDAC1, IDH3G, MRPL18, COX7B2, GPD2, TFB2M, ATP5PF, NUDT13, MRPS30, NUDT19, MT-ND4L, PISD, OXLD1, HSPA9, MTRES1, OXSM, ALDH4A1, RCC1L, FASN, LDHB, MRPL15, PTPMT1, BID, ALDH18A1, CHCHD7, GLRX2, PPA2, DNA2, SUCLG2, TOMM7, PET117, NT5DC2, NDUFAF2, MRPS25, PTCD2, TMEM14C, POLG2, DMAC2L, ARMCX1, PRIMPOL, BIK, NDUFS7, GFER, ALDH3A2, NT5M, AK4, SLC25A40, MRPL53, ATP5PD, COQ8B, PDSS2, BNIP3L, MTIF2, ADCK5, SLC25A47, ARMCX3, PMAIP1, PAICS, LIPT1, FOXRED1, AKAP10, AASS, UQCRH, BCL2A1, STX17, MRPL2, GUK1, TDRKH, ACAD8, NBR1, SDSL, NIPSNAP2, MRM2, SLC25A11, MRPS21, RDH14, SND1, NUDT2, NUBPL, ACADVL, SAMM50, SLC25A13, CA5A, RTN4IP1, CYP11B2, COMTD1, MRPL17, ROMO1, ATP5MK, MTFP1, QTRT1, MT-ND2, TRMT5, MACROD1, GOLPH3, ANGEL2, ACOT2, TIMM22, MCL1, NUDT8, ATP5MF, SPRYD4, TIMCC, ABCD3, ACOT13, ABHD11, GLDC, QDPR, CLPB, MCUB, TIMM17A, SDHD, MRPS35, PTGES2, SARDH, MOCS1, HINT3, MT-CO3, MICU1, FDXR, HIGD1A, ASPNAT, ARF5, POLQ, NDUFS8, OXCT2, MTG2, COA1, PARK7, BCKDHA, PNPO, HSPD1, TRNT1, MRPS18A, TSPO, PDK4, MMADHC, PLSCR3, SOD2, MTFR1, DNAJC30, BAK1, ATP5MC3, ATP5MF-PTCD1, MTX2, COX6A2, CPT1C, SLC25A3, MRPS11, MIGA1, ATP5F1C, MRPL36, ALDH9A1, ECSIT, RHOT2, PARL, LACTB2, MTCH1, MRPL49, POLDIP2, PARS2, TTC19, SLC25A51, MRPS10, PRDX6, COX7C, MSRA, ALDH1B1, ISCA1, BNIP3, RBFA, TOMM22, ATP5MG, ENDOG, MIEF2, SLC25A48, RIDA, MALSU1, ACSF3, TSTD3P, SFXN4, SLC25A38, SLC25A52, MTRF1L, NDUFA5, MICU2, MPV17, OXA1L, OGDHL, AMT, RPIA, MRPS2, ATP5PB, GTPBP10, ACAA2, DCXR, PRDX5, NAXE, PDHX, EFHD1, COX15, SFXN5, SPIRE1, HIBADH, C15orf61, SUCLG1, KYAT3, AIFM2, ATP5MJ, COXFA4, MMUT, DNAJC11, MCEE, C6orf136, ALDH1L1, PYCR1, MCAT, SDHB, OXCT1, ABCB7, COA8, ABCB6, DMPK, SLC25A15, ADCY10, UCP1, MT-CYB, MTRFR, NNT, FTH1, BAD, C5orf63, DHTKD1, MRPS28, OTC, TARS2, PNPT1, SLC25A16, SMIM20, PABPC5, CRY1, NDUFAF4, COX7A2, GLUD1, CKMT1A, PCK2, FTMT, TFB1M, RARS2, ADHFE1, MRPL46, NDUFB1, NDUFB6, MTHFD1L, PDK1, NDUFA3, MRPL55, DUT, HSDL2, TCAIM, HDHD3, KMO, GPT2, MIMS2, ACAT1, PDF, IMMP1L, ALAS2, MCCC1, PCCB, TOMM40L, GRHPR, STOML2, CASP3, TMEM126B, BOK, SEPTIN4, GLS2, COQ10A, OGG1, SCP2, NDUFA11, PRORP, TOMM70, NDUFB7, FECH, HIBCH, PDHA2, COQ7, UQCR11, ARMCX2, EHHADH, LYPLA1, NDUFB10, MRPS12, CHCHD2, ACSM2A, METTL17, AK2, TRMT61B, MRPL13, ATP5PO, DELE1, ACADL, ACCS, FXN, OAT, CISD1, PDK3, AHCYL1, LIAS, GPX1, MRPL35, HSD17B4, MYG1, ATP23, UQCC4

Column: mmc6.xlsx-prognostic_MRGs-Supplementary_Table_S5_Identification_of_prognostic_MRGs_in_osteosarcoma
Caption: Supplementary data 6Identification of prognostic MRGs in osteosarcoma
Genes (110): TOMM20, FDPS, MPC2, ACOT13, SNAP29, COX11, CRAT, YRDC, COX10, DMAC2, TMEM126B, ALDH4A1, MACROD1, MPV17L2, ADCY10, NDUFV1, LYRM1, GLDC, RBFA, MFN2, AK3, SUGCT, COX17, FAM162A, COX6A2, ISCA2, PYCR1, UQCRB, NDUFB9, OXCT2, AADAT, STOM, CKMT1B, TXN2, MRPS23, TOMM5, MGST1, HPDL, SFXN2, MLYCD, ACSM1, STOML2, ETFBKMT, SYNJ2BP, PRELID2, DCAKD, NUDT6, NUDT8, BNIP3, OGDH, UQCRC1, CYP27A1, ERAL1, SUOX, SFXN4, CKMT2, MRPL48, FDX1, TRMT1, GCAT, PHB1, MTG1, ACAD11, TMEM65, HMGCL, ALKBH1, MMAA, ABAT, CKMT1A, ADCK1, UQCRH, MTERF1, GOT2, NUDT13, TIMM50, ACADVL, PCCB, HSD17B10, SETD9, GUF1, ACAT1, ACP6, LACTB, GADD45GIP1, MRPL28, ABCB6, MRPL10, FASN, NDUFB10, UQCC3, CAT, GLYAT, PDK2, BCL2L13, PDK1, SND1, PDP1, SPATA20, MSRB3, AGXT2, MTCH2, TAMM41, ACSS3, ACOT9, MTFR1L, FAHD1, PABPC5, DNAJC28, ALDH7A1, ALDH1L2

Column: mmc7.xlsx-Sheet1-Supplementary_Table_S6_Pearson_correlation_analysis_for_determining_the_correlation_between_mitochondria-related_genes_and_lncRNAs
Caption: Supplementary data 7Pearson correlation analysis for determining the correlation between mitochondria-related genes and lncRNAs
Genes (31): ADCK1, PDK2, ALDH4A1, DNAJC28, PYCR1, COX17, SETD9, ACAD11, ACSM1, ALDH1L2, CKMT2, HPDL, COX6A2, AADAT, NUDT13, MACROD1, LYRM1, NUDT6, ACP6, ABCB6, MLYCD, ACAT1, MGST1, OXCT2, ADCY10, ABAT, MTG1, ETFBKMT, TAMM41, MMAA, ACSS3

Column: mmc5.xlsx-differentially_expressed_MRGs-Supplementary_Table_S4_Identification_of_differentially_expressed_MRGs_in_osteosarcoma
Caption: Supplementary data 5Identification of differentially expressed MRGs in osteosarcoma
Genes (262): COX6A2, MTHFD2L, ALDH5A1, PHYH, NDUFAF5, ACSM3, FDX2, SDSL, MTG1, RPUSD3, ARG2, BCKDHA, NT5DC2, MLYCD, MYO19, AIFM3, PINK1, RECQL4, SPATA19, AKAP1, SLC25A34, SLC25A25, NDUFA7, RDH13, ECHDC2, NUDT13, MPV17L, EHHADH, ACSL1, SLC25A30, SLC25A41, D2HGDH, DMGDH, SLC25A18, MMAA, C5orf63, POLQ, ALDH1L2, BCL2L10, ADHFE1, AADAT, COX7A1, DNLZ, STAR, PRKN, BOK, PICK1, TSTD3P, COQ8A, PCBD2, DHRS2, ETFDH, CPT1B, TDRKH, AFG1L, ACADS, SLC25A26, ACAD8, CHDH, MTO1, UQCC1, MTFR2, BIK, COX17, SLC25A22, ABCB6, LETM2, HSD17B8, CHCHD10, FABP1, DMAC2L, NGRN, ABAT, ABCA9, ACSM2B, SLC25A47, OSBPL1A, ALDH4A1, PYCR1, SLC25A12, BDH1, ACLY, ATP5MF-PTCD1, MAOB, SETD9, CYP24A1, ACSM1, ACAT1, LYRM9, NMNAT3, LYRM1, PRODH, FAM185A, COX8C, SLC25A27, PDE2A, HTD2, NDUFV2, BCO2, TMEM143, ETFB, ACSL6, SPRYD4, PDK2, MICU3, MRPS33, SDHC, POLB, NDUFS7, MICOS10, SLC25A4, DNAJC28, MMAB, TSTD1, AMT, DGLUCY, KMO, ACCS, ACAA1, SLC25A48, NIPSNAP2, ACSS3, OXCT2, CYP11A1, LIPT2, MTRF1, COQ10A, ACSM5, PCK2, NDUFA10, IMMP2L, PDHA2, ACADSB, SLC25A1, CARS2, MGARP, PLSCR3, GTPBP10, ECHDC3, ME3, AGPAT4, FUNDC2, HIBCH, VPS13D, TOMM20L, GPAT2, FHIT, TCAIM, PDK4, CLYBL, GLYAT, PMAIP1, ADCY10, SLC25A21, AKR1B10, SERAC1, NDUFB1, HPDL, IDH3A, SLC25A42, CPS1, EPHX2, GLUD2, ACOT7, ACSM2A, FKBP10, COX7B2, PYURF, NUDT6, MCRIP2, ACSM4, DIABLO, SLC25A53, COA1, NIT2, MRPS25, MTERF4, MTHFD1L, COQ6, FMC1, ACADL, NIPSNAP3B, HMGCS2, SDR39U1, NDUFAF6, MRPS18C, SLC25A43, MRPL53, SQOR, GATD3, MCUB, HOGA1, TAMM41, MSRA, TOMM6, BOLA3, ACACB, ACSF3, NAGS, PRELID3A, PTRH1, AMACR, NEU4, ACP6, TFB1M, ASPNAT, COX20, RPUSD4, IMMP1L, PRSS35, AARS2, HEMK1, AGXT, ACAD11, MACROD1, PDK3, CKMT2, CYP11B1, CMC4, MRPL46, ALDH18A1, COXFA4L3, NDUFS1, GATM, PIF1, THEM5, C15orf61, IBA57, ALDH2, MRPL23, MRPS24, CMC2, PTCD2, CYP11B2, NDUFA9, NDUFA5, TMLHE, PAM16, DARS2, GATB, GLS2, SMIM8, ALAS2, UCP3, NIPSNAP1, SOD2, GSTZ1, SIRT5, NDUFA11, ADCK1, LDHD, HAGH, MRRF, ACSF2, CMC1, MGST1, CBR3, ETFBKMT, SARS2, SLC25A45, ALDH1L1, MRPL38
